Paper: PMC7904602
Gene lists read by software from the paper's tables and supplementary files (Rummagene). Names were converted to human gene symbols, whatever the organism studied; row order is not kept.

Column: v1.xml-Table_1-Gene_Symbol
Genes (9): CCL8 CCL2 ROR1 PRICKLE1 IL6 ROR2 GAPDH WNT5A VANGL2
